Paper: PMC10973195
Source: Rummagene, which extracts columns of genes from supplementary tables. Genes are given as human symbols even where the study used another organism, and not in the table's order.

Column: main.nxml-Table_1-Targets
Genes (21): HSP90AA1, DPP4, CYSLTR1, SLC6A4, BRD4, CYP17A1, NOS2, TBK1, PTGDR2, ADRA1B, PGR, TLR4, WDR5, PBK, MAPK11, MAP2K1, ADRB1, MAPK14, SYK, DHFR, CYP19A1

Column: main.nxml-Table_1-Unnamed_8
Genes (19): ADRA1D, KEAP1, HSP90AB1, NFKB1, ESR1, NEK1, CYP51A1, MAPK1, IKBKE, DPP9, CYSLTR2, BRAF, MAPK12, ADRB2, STK24, ADRA2A, MAP2K2, BRD3, SLC47A1

Column: main.nxml-Table_1-Unnamed_9
Genes (14): DPP8, MAPK13, BRD2, NFE2L2, CYP3A4, MAPK3, CGAS, MAPK14, ADRA1A, MAP2K2, ABCB1, MAPK11, ESR2, ADRB3

Column: main.nxml-Table_1-Unnamed_10
Genes (11): BRDT, ACHE, PDK1, MAPK14, SLC6A3, AKR1C3, ESRRA, ADRA1A, MAPK1, MAPKAPK2, GP6

Column: main.nxml-Table_1-Unnamed_11
Genes (6): ULK1, ADRA1B, EPHX2, ABL2, HTR2B, MAP2K5

Column: mmc1.pdf-10-Targets
Genes (16): SIGMAR1, HDAC1, EED, MMP9, SLC6A2, SLC6A3, SLC6A4, KIF11, ATM, MT-ND4, PIK3CA, DPP8, PTK2, CACNA1C, KCNN3, GABRA1

Column: mmc1.pdf-10-Unnamed_0
Genes (14): TDP1, GABRA2, MAPK9, HRH1, HDAC2, MTOR, MMP2, EZH2, CACNA1D, PIK3CB, SLC6A3, SIGMAR1, PIK3R1, ADRA2A

Column: mmc1.pdf-10-Unnamed_1
Genes (11): MAPK10, NCOR2, GABRA3, CACNA1S, COMT, PRKDC, ADRA2C, PIK3CD, SLC6A4, SLC6A2, RBBP4

Column: mmc1.pdf-10-Unnamed_2
Genes (10): PIK3CG, GABRA4, MMP1, RBBP7, DRD3, CYP2C9, AR, PIK3CA, SLC6A4, CYP3A4

Column: mmc1.pdf-10-Unnamed_3
Genes (7): GABRA5, CYP3A4, CYP2D6, SCN1A, SUZ12, CYBA, HRH2

Column: mmc1.pdf-10-Unnamed_4
Genes (5): AEBP2, MT-ND1, SCN2A, CBX1, GABRA6

Column: mmc1.pdf-10-Unnamed_5
Genes (6): SCN3A, EZH1, CYP2C19, GABRB1, NDUFAB1, KLHL6

Column: mmc1.pdf-11-Targets
Genes (6): MAP2K1, HTR1B, HSP90AA1, PBK, SYK, CYSLTR1

Column: mmc1.pdf-11-Unnamed_0
Genes (9): MAP2K2, CYSLTR2, NFKB1, TDP1, MAPK1, BRAF, HTR1D, HSP90AB1, NEK1

Column: mmc1.pdf-11-Unnamed_1
Genes (5): ABCB1, MAP2K2, NFE2L2, MAPK3, MAPK14

Column: mmc1.pdf-12-Targets
Genes (16): CYP17A1, DPP4, PDE4A, HSP90AA1, MAP2K1, CYP19A1, SLC6A4, PTGS1, DHFR, BRD4, PGR, ADRA1B, TLR4, PBK, MT-ND4, PDE10A

Column: mmc1.pdf-12-Unnamed_0
Genes (16): DPP9, MAP2K2, ESR1, MTOR, NFKB1, PDE4B, NEK1, ADRA2A, BRAF, BRD3, ADRA1D, PTGS2, CYP51A1, TDP1, SLC47A1, HSP90AB1

Column: mmc1.pdf-12-Unnamed_1
Genes (11): ABCB1, PDE4C, MAP2K2, CYP3A4, DPP8, BRD2, NFE2L2, CXCL8, ESR2, PTGDS, ADRA1A

Column: mmc1.pdf-12-Unnamed_2
Genes (9): ESRRA, BRDT, AR, SLC6A3, AKR1C3, INHA, PDE4D, CXCR1, MAPK1

Column: mmc1.pdf-12-Unnamed_3
Genes (5): EPHA2, EPHX2, HTR2B, MAP2K5, CYBA

Column: mmc2.xlsx-Sheet1-On_target_mechanisms_1uM_potency_or_more_potent_default_inhibition_agonism_binding_unknown
Genes (169): SLC6A4, CES2, HCRTR1, LPAR1, PIK3C3, DPP4, WDR5, DPP8, PTGS1, CHRNA4, PTGDR2, ELANE, PLK4, KCNK3, GRM4, PRKCE, CCKAR, ACVR1, SRD5A2, PDE2A, SIGMAR1, ADRA1B, FPR1, BRAF, TYMS, GRM1, HSD11B1, FGFR3, ADORA2B, MAOB, F2R, DAO, BACE2, PBRM1, ATM, P4HTM, ENPP2, SLC6A9, NOS2, VCP, CES1, SLC6A7, ITGA4, AVPR2, F10, ACE, APAF1, CYP1A2, GABRA1, PNMT, L3MBTL3, CALCA, PPM1D, PRKD1, PDE3A, MAOA, CDK2, KCNN3, HTR3A, HTR6, P2RY1, CXCR2, CLK1, GRM5, ATP1A1, DYRK1A, DGAT1, HRH4, EHMT2, EPHX1, BRD4, HSP90AA1, PDE4D, RORA, RIPK2, HPGDS, ADAM12, SLC5A7, CA2, DAGLB, GHSR, CHRM3, PDF, CHRNA10, ACVRL1, GPR183, CNR1, CACNA1G, ABHD6, KIF11, S1PR2, TTK, KDM1A, MAPK14, SYK, PDE4A, PIK3CA, NCEH1, CYSLTR1, KMO, CA7, RPS6KB1, SUCNR1, PGR, KDM6B, HSD17B3, CACNA1I, KCNK9, CTSK, HDAC1, LAP3, IDH2, SLC5A5, MET, F2RL3, CHRM2, TLR4, CYP19A1, MT-ND4, MMP9, ADRB1, GBA2, FNTA, CHRM1, FASN, UGCG, TBK1, EGFR, PI4KB, PDE4B, SLC6A3, FAP, ALPL, GRIN1, TGFBR1, DHFR, PTK2, LIPA, EED, MAPK11, MAP2K1, PAM, HDAC6, QPCT, ESRRG, NTSR2, PARP1, FLT3, CYP17A1, SLC6A2, CA9, P2RX7, CACNA1C, GSK3A, PDE10A, ELOVL6, UTS2R, ADORA2A, TYMP, CYP11B2, SLC6A1, PBK, MAPKAPK2, OPRL1, HTR1B, MMP2, AKT1, CCR9, PORCN

Column: mmc2.xlsx-Sheet1-Unnamed_4
Genes (97): CACNA1D, PRKD2, PDE4B, CCKBR, PIK3CB, CLK4, GRIN2A, SRD5A1, CXCR1, SIGMAR1, DPP9, RPS6KA5, TGFBR1, TDP2, SLC6A3, PDE3B, ITGB7, EBP, KCNK9, MMP2, CA2, BACE1, NTRK1, PTK2B, CCNA1, AKR1B1, ESR1, FAP, STK24, ALK, HSP90AB1, TGFBR2, CTSD, NR1I2, NFKB1, RAF1, BRAF, HSD17B1, FGFR1, IKBKE, PDE4A, CYP1B1, SLC47A1, HTR7, CYP51A1, MAPK12, FNTB, ERBB2, MAP2K2, AVPR1A, ACHE, MMP9, CTSS, ADRA2A, PDGFRA, TDP1, CHRNB2, ADORA3, KEAP1, NEK1, ADRB2, PIK3R1, HDAC2, LNPEP, ADRA1D, CHRM3, MAPK1, BRD3, EHMT1, HRH1, MAPK9, CALCRL, BMPR1B, PDGFB, LPAR3, GABRA2, PARP2, CNR2, CACNA1H, EZH2, GSK3B, HTR1D, CA4, CHRNA2, CYP1A2, SMARCA4, CHRM2, CHRM4, MTOR, KCNK3, PTGS2, ATP1A2, GRM5, HTR3B, CA12, CYSLTR2, AKT2

Column: mmc2.xlsx-Sheet1-Unnamed_5
Genes (72): PRKDC, ACVR1, PDE4C, CSNK1A1, ADRB3, MYLK, NFE2L2, PDE4D, PIK3CD, FGFR2, DRD1, CACNA1S, CHRNA3, RBBP4, CYP2C19, CCNA2, AKT3, ARAF, MAPK14, MAPK11, RPS6KB1, PTGDS, PRCP, ABCB1, CACNA1G, DYRK1B, MAPK10, COMT, GABRA3, DPP8, CYP1A1, CGAS, ERBB3, TUBA1A, APEX1, NCOR2, TDP1, ATP1A3, CYP3A4, OXTR, CHRM1, FLT1, ADRA2C, HSD17B2, PARP3, HTR3C, ESR2, CA7, ADRA2A, CXCL8, SULT1A1, BRD2, MAPK13, SLC6A4, CTSL, MAPK3, SPIN1, ADRA1A, SLC6A2, CHRM3, MAP2K2, GRIN2B, CA1, ROCK1, CCNE1, KIT, CASP6, RAMP1, CTSV, CA14, HDAC1, NTRK2

Column: mmc2.xlsx-Sheet1-Unnamed_6
Genes (54): MMP1, CACNA1F, CHRNA4, AKR1C3, TDP1, CXCR1, MKNK2, MAPK1, SLC6A4, MAPK14, HTR2C, CTSB, SLC6A3, DRD4, CHRM4, GP6, HDAC3, CYP3A4, ACHE, CA5B, GABRA4, GSK3B, PDE4D, DRD3, ESRRA, CHRM5, PDGFRB, DYRK1A, ATP1A4, PTGS2, ERBB4, ADRA1A, HTR3D, GRIN2C, CYP2D6, CYP2C9, CHRM2, MAPKAPK2, PRKG1, PLK4, PIK3CA, CDK2, BRDT, TNKS2, RBBP7, BMPR1A, PDK1, NQO2, CTSF, CA9, TEK, FGFR4, CSNK1D, PIK3CG

Column: mmc2.xlsx-Sheet1-Unnamed_7
Genes (35): SUZ12, CYP3A4, EPHX2, ABL2, CHRM4, CHRM5, TNKS, ACVR1B, HTR1D, ULK1, HDAC10, CLK2, ATP1B1, CYP2D6, HTR3E, GRIN2D, MAPK11, GABRA5, SCN1A, PRKACA, HTR2B, CA6, AURKB, CSF1R, MAP2K5, CYP1A2, KDR, ROCK2, GAK, CSNK2A1, SHBG, CACNA1C, ADRA1B, CHRNA5, CASP9

Column: mmc2.xlsx-Sheet1-Unnamed_8
Genes (27): FARSB, ULK2, PARP4, GRIN3A, ADRA1D, STK10, INCENP, CA9, AOX1, CSNK1E, CACNA1D, CYP1A2, CBX1, CASP7, ACVR2B, ATP1B2, ADRA2C, SRC, SCN2A, AEBP2, SLC47A1, LYN, NR1H4, HDAC8, HTR1A, CHRNA6, GABRA6

Column: mmc2.xlsx-Sheet1-Unnamed_9
Genes (20): SCN3A, CA2, CYP3A4, CYP2C19, HTR2C, SEPTIN9, SLC47A2, NLK, ATP1B3, DRD3, CACNA1F, CHRNA7, CASP8, GRIN3B, AURKA, DRD2, MAP3K19, GABRB1, EZH1, ADRA2A

Column: mmc2.xlsx-Sheet1-Unnamed_10
Genes (18): CA13, CACNA1S, CACNA1B, HTR2C, RORC, CYP2C9, ADRA2B, KCNH2, SLK, DDR2, APEX1, MAPK10, FXYD2, CHRNA9, CYP2B6, ADRA2A, GABRB2, HIF1A

Column: mmc2.xlsx-Sheet1-Unnamed_11
Genes (13): ATP12A, ADRA2C, DRD2, CACNA2D1, CHRNB2, KDM4C, HSD17B10, FGFR1, HTR1B, DRD3, CA5A, ABL1, GABRB3

Column: mmc2.xlsx-Sheet1-Unnamed_12
Genes (11): NFE2L2, FGFR2, BLM, BRAF, CHRNB3, HTR1F, SLC6A2, CA12, HTR2B, GABRD, CACNB1

Column: mmc2.xlsx-Sheet1-Unnamed_13
Genes (9): GLP1R, GABRE, USP1, CYP2J2, CHRNB4, MAP2K5, FGFR3, THRB, ACHE

Column: mmc2.xlsx-Sheet1-Unnamed_14
Genes (6): TDP1, BUB1, HTR2A, FGFR4, GABRG1, THRA

Column: mmc2.xlsx-Sheet1-Unnamed_15
Genes (7): GABRG2, FLT3, SIGMAR1, NTRK1, POLH, DRD2, FYN

Column: mmc2.xlsx-Sheet1-Unnamed_16
Genes (5): GABRG3, ADRA2A, CYP2D6, EGFR, LYN
